Paper: PMC12554970
Source: Rummagene, which extracts columns of genes from supplementary tables. Genes are given as human symbols even where the study used another organism, and not in the table's order.

Column: Table4.xlsx-Supplementary_Table_4_CYP1B1_wa-Gene
Genes (14): ALDH2 ASGR2 CATSPER1 CDK5 CYP1B1 GPR55 HNMT MGST1 PGM5 PHB2 RPS21 S1PR3 SLC2A9 TXNDC16

Column: Table1.xlsx-Sheet1-ACAT2
Genes (318): ACIN1 ADAR ADNP AHNAK ALB ALDH1A1 ALDOA ALDOB ALYREF ARGLU1 ARID1A ARID3A ARID3B ARPP19 BCLAF1 BOLA2 BRD4 BTF3 BZW1 BZW2 C19orf53 CACYBP CALD1 CALM1 CALML5 CALR CBR1 CBX3 CBX5 CCNA2 CCT5 CD2BP2 CDC5L CDV3 CDYL CEBPZ CFDP1 CHD4 CHERP CNN2 CNN3 COPS4 CRABP2 CSRP1 CSRP2 CWC15 DDX17 DDX18 DDX21 DDX39A DDX39B DDX3X DDX41 DDX42 DDX46 DDX5 DECR1 DFFA DHRS7 DHX16 DHX9 EAF1 ECHDC1 EDF1 EEF1A1 EEF1G EEF2 EHMT2 EIF3D EIF3J EIF4G1 EIF4G2 EIF4H EMG1 ENO1 ENSA EP300 FABP5 FAM50A FKBP3 FLYWCH2 FUBP1 G6PD GAPDH GATAD2A GATAD2B GFAP GIGYF2 GTF2F1 GTF2I H1-2 H1-3 H1-5 H2AJ H2AX H2AZ1 H2AZ2 H2BC12 H2BC13 H2BC14 H2BC15 H2BC17 H2BC18 H2BC21 H2BC26 H2BC3 H2BC5 H2BC9 H3-3A H3C1 H3C15 H4C1 HCFC1 HDAC1 HDAC2 HDAC3 HDGF HDGFL2 HEXIM1 HLTF HMGA1 HMGB1 HMGN1 HMGN2 HMGN3 HMGN4 HNRNPA1 HNRNPC HNRNPD HNRNPF HNRNPH1 HNRNPK HNRNPL HNRNPM HNRNPU HSDL2 HSPE1 IARS2 IFI16 IK IKZF1 ILF2 ILF3 IRF2BP2 JMJD1C JPT1 JPT2 KHDRBS1 KHSRP KIF2C KRT1 KRT10 LAP3 LCP1 LDHB LEMD3 LGALS1 LRPPRC LSP1 MAGOH MAGOHB MAP2K4 MAPRE1 MBD2 MBP MDC1 MKI67 MNDA MPHOSPH6 MSN MTA1 MTA2 MYH13 NCDN NEFL NHLRC2 NOC3L NOLC1 NONO NOP2 NPM1 NSUN2 NUCKS1 NUCLEOLIN NUDT21 NUDT5 NUP133 NUP50 PABPC1 PABPN1 PAK2 PARP1 PCBP1 PCBP2 PCMT1 PCNP PDAP1 PDLIM1 PES1 PFKM PFKP PFN1 PGK1 PHC3 PHF6 PKM POLDIP3 PPIA PPIL4 PPM1G PPP1CB PPP1CC PPP1R2B PRAM1 PRCC PRDX1 PRKDC PRPF6 PSMA7 PSMC1 PSME3IP1 PTBP1 PTMA RACGAP1 RALYL RAN RANBP2 RB1 RBM10 RBM14 RBM17 RBM25 RBM39 RBMX RCC2 RECQL RFC1 RFC4 RIMS1 RPA1 RPL13 RPL14 RPL22 RPL24 RPL29 RPL5 RPS11 RPS23 RPS27A RRP1B RSL1D1 S100A11 S100A4 S100A6 SAFB SARNP SATB1 SET SF3A1 SF3B1 SFPQ SH3GL1 SIRT1 SIRT2 SIRT3 SMARCA5 SMARCC1 SMARCC2 SMC3 SNRPA1 SOD1 SPR SRP14 SRRM1 SRRM2 SSB STMN1 SUB1 SUMO2 TCOF1 TERF2 THOC2 THRAP3 THUMPD1 TKT TMA7 TMPO TMSB4X TOP2B TP53 TPM4 TPR TRIM28 TRIR TSSC4 U2AF2 U2SURP UBE2E1 UBE2M UPF1 VARS1 VIM WAS WBP11 WDR33 WIZ XPO5 XRCC4 YLPM1 ZC3H18 ZC3H4 ZMYM3 ZNF207 ZNF280C ZNF706 ZNFX1 ZRANB2 ZYX
